Paper: PMC8406649
Gene lists read by software from the paper's tables and supplementary files (Rummagene). Names were converted to human gene symbols, whatever the organism studied; row order is not kept.

Column: 11089_2021_Article_972.nxml--Items; 11089_2021_Article_972.nxml--Version_of_the_scale
Caption: (GRM), specifically a 2-PLM model, was fitted for each version of the SCSRFQ. Table **5**  Discrimination and Difficulty Parameters for the Items of Each Dimension of the Santa Clara Strength of Religious Faith QuestionnaireOriginal versionF2F3F4F5F6F7F8F9F10Short version
Genes (8): F9 F3 F5 F8 ATP5PF F2 F10 F7
